Paper: PMC9395431
Gene lists read by software from the paper's tables and supplementary files (Rummagene). Names were converted to human gene symbols, whatever the organism studied; row order is not kept.

Column: 41467_2022_32275_MOESM3_ESM.xls-S_Data_2_WGAS-Gene
Caption: Of the **2**  Supplementary Data 1-7
Genes (144): ABCC2, ABCC3, ABCG8, ACADL, ACADM, ACADS, ACADVL, ACMSD, ACOT2, ACOT4, ACOT6, ACOX1, ACSM2A, ACY3, ADH1A, ADH1B, AFG2B, AFMID, AGXT2, AKR1B10, ALDH1A2, ALMS1, AOC1, APIP, APOC1, APOE, APOF, ARG1, ASAH1, ASPG, ASRGL1, ATIC, ATP10D, ATP8B4, BCO1, C4orf33, CD36, CERS4, COMT, CPS1, CYP27A1, CYP4A11, CYP4F2, DGAT2, DHTKD1, DMGDH, EIF3D, ETFDH, FAAH, FMO1, FMO2, FMO3, FRMD8, GAL, GATM, GCH1, GMPR, GPAM, HAL, HBB, HMGB1, HPS1, ISX, KHK, KLKB1, KNG1, KYAT3, L2HGDH, LACTB, LGI1, LYPLAL1, MBOAT7, MCCC1, MDH2, MRI1, MYMX, MYOF, NAPEPLD, NAT2, NAT8, NSUN4, NT5C3A, OPLAH, PCBP4, PCGF5, PCSK9, PHGDH, PHYHD1, PKD2L1, PM20D2, PMPCB, PPRC1, PTER, PYROXD2, RET, RNPEP, RRP9, RSAD2, S100A10, SCARB1, SCO2, SEMA3C, SETD1A, SHMT2, SLC10A1, SLC16A9, SLC17A1, SLC1A4, SLC22A12, SLC22A2, SLC22A24, SLC22A5, SLC24A5, SLC25A45, SLC28A1, SLC2A9, SLC36A2, SLC47A1, SLC5A9, SLC6A12, SLC6A13, SLC7A5, SLC7A9, SLCO1A2, SLCO1B1, SLIT1, SLIT2, SMNDC1, SORCS1, SPTLC3, SYNE2, TH, THEM4, TKT, TLCD2, TMEM229B, TOMM40, TTC38, TTR, UGT2B15, UMPS, UNC119B, UPB1, WWOX

Column: 41467_2022_32275_MOESM3_ESM.xls-S_Data_3_Unknown_Annotations-Unnamed_11
Caption: Of the **2**  Supplementary Data 1-7
Genes (88): ABCC3, ABCG8, ACADM, ACADVL, ACMSD, ACOT2, ACOT4, ACOT6, ACOX1, ACSM2A, AFG2B, AGXT2, ALDH1A2, ALMS1, AOC1, APOC1, APOE, ARG1, ASAH1, ASPG, ATIC, ATP10D, ATP8B4, C4orf33, CD36, CERS4, COMT, CPS1, CYP27A1, CYP4A11, CYP4F2, DGAT2, DHTKD1, DMGDH, EIF3D, FAAH, FMO2, GAL, GATM, HBB, HMGB1, KHK, KYAT3, MBOAT7, MCCC1, NAPEPLD, NAT2, NAT8, PCBP4, PCSK9, PHGDH, PHYHD1, PKD2L1, PMPCB, PTER, PYROXD2, RET, RNPEP, SCARB1, SEMA3C, SETD1A, SHMT2, SLC10A1, SLC16A9, SLC17A1, SLC1A4, SLC22A24, SLC22A5, SLC24A5, SLC28A1, SLC2A9, SLC36A2, SLC47A1, SLC5A9, SLC6A12, SLCO1A2, SLCO1B1, SLIT2, SPTLC3, SYNE2, THEM4, TKT, TLCD2, TMEM229B, TOMM40, TTC38, TTR, UGT2B15

Column: 41467_2022_32275_MOESM3_ESM.xls-S_Data_4_Unkown-Phenotypes-Candidate_Gene
Caption: Of the **2**  Supplementary Data 1-7
Genes (96): ABCC3, ABCG8, ACADM, ACADVL, ACMSD, ACOT2, ACOT4, ACOT6, ACOX1, ACSM2A, ADH1B, AFG2B, AGXT2, ALDH1A2, ALMS1, AOC1, APIP, APOC1, APOE, ARG1, ASAH1, ASPG, ATIC, ATP10D, ATP8B4, BCO1, C4orf33, CD36, CERS4, COMT, CPS1, CYP27A1, CYP4A11, CYP4F2, DGAT2, DHTKD1, DMGDH, EIF3D, FAAH, FMO2, GAL, GATM, GCH1, HBB, HMGB1, KHK, KYAT3, MBOAT7, MCCC1, NAPEPLD, NAT2, NAT8, PCBP4, PCSK9, PHGDH, PHYHD1, PKD2L1, PM20D2, PMPCB, PTER, PYROXD2, RET, RNPEP, RSAD2, S100A10, SCARB1, SEMA3C, SETD1A, SHMT2, SLC10A1, SLC16A9, SLC17A1, SLC1A4, SLC22A2, SLC22A24, SLC22A5, SLC24A5, SLC28A1, SLC2A9, SLC36A2, SLC47A1, SLC5A9, SLC6A12, SLCO1A2, SLCO1B1, SLIT2, SPTLC3, SYNE2, THEM4, TKT, TLCD2, TMEM229B, TOMM40, TTC38, TTR, UGT2B15

Column: 41467_2022_32275_MOESM3_ESM.xls-S_Data_5_SNP-Phenotype-Gene
Caption: Of the **2**  Supplementary Data 1-7
Genes (63): ABCC2, ABCG8, ACADL, ACADS, ACMSD, ACY3, ADH1B, AGXT2, ALDH1A2, ALMS1, AOC1, APOC1, APOE, ATIC, CD36, COMT, CPS1, CYP4F2, DGAT2, DMGDH, GAL, GATM, GMPR, ISX, KHK, KLKB1, KNG1, KYAT3, LACTB, LYPLAL1, MBOAT7, NAT2, NAT8, NT5C3A, OPLAH, PCSK9, PKD2L1, PYROXD2, SCO2, SETD1A, SLC16A9, SLC17A1, SLC1A4, SLC22A2, SLC22A5, SLC24A5, SLC2A9, SLC47A1, SLC6A12, SLC6A13, SLC7A5, SLC7A9, SMNDC1, SPTLC3, SYNE2, TH, THEM4, TKT, TOMM40, TTC38, UGT2B15, UMPS, UNC119B

Column: 41467_2022_32275_MOESM3_ESM.xls-S_Data_6_MS_MS-Associated_Gene_s
Caption: Of the **2**  Supplementary Data 1-7
Genes (24): ACADM, ACOX1, AOC1, APOE, ATIC, ATP10D, C4orf33, CERS4, CPS1, FAAH, GAL, HBB, PCBP4, PHYHD1, SCARB1, SETD1A, SLC16A9, SLC28A1, SPTLC3, SYNE2, THEM4, TMEM229B, TOMM40, TTR

Column: 41467_2022_Article_32275.nxml--Gene
Caption: of populations of different ancestries and inform underlying biology. In particular, for our study, **1**  Ancestry-specific mQTLs in the Jackson Heart StudySDHAATICPCBP4MYMXCD36MDH2SEMAC3CF8MD8HBBSLC25A45APOFSETD1AACADVLTTRAPOC1
Genes (13): ACADVL, APOC1, APOF, ATIC, CD36, HBB, MDH2, MYMX, PCBP4, SDHA, SETD1A, SLC25A45, TTR
